Paper: PMC5292730
Source: Rummagene, which extracts columns of genes from supplementary tables. Genes are given as human symbols even where the study used another organism, and not in the table's order.

Column: srep41926.nxml--Gene_Symbol
Caption: (via HMBG2) and IGF2BP3 (via links with IFG2), have known associations with endochondral ossification (**Table 1**)  Genes differentially expressed between control femur and control TBT at E12/13, resulting from unpaired significance analysis of microarrays analysis (SAMR), with ~5% false discovery rate (FDR)RAB10NRIP3SCUBE2ACTC1HMGB3OCM2BLMHBZW2SRLSRP68BTF3L4IGF2BP3UnknownMAP1B
Genes (13): SRL BZW2 IGF2BP3 HMGB3 BLMH NRIP3 SCUBE2 BTF3L4 OCM2 SRP68 ACTC1 MAP1B RAB10
